Paper: PMC5517520 (part 62 of 64)
Source: Rummagene, which extracts columns of genes from supplementary tables. Genes are given as human symbols even where the study used another organism, and not in the table's order.

Column: 41598_2017_5960_MOESM3_ESM.xlsx-Supplementary_Table_3-Unnamed_311
Caption: kinase substrates from PhosphoSitePlus6, we generated high, medium and low stringency consensus motifs for **3**  Supplementary Table 3
Genes (758): ANK2, CCDC116, BHLHE22, TRAF7, CDH3, MEX3B, DDAH2, ABCA2, IGF1R, NCKAP5, SPINK2, PKD1L1, SOX13, CSF1R, GTF2IRD1, TCF20, SRRM2, ZNF407, PCDHB7, SETD5, GAB3, RIPOR2, LCT, SYT6, NCKAP1, HPS5, STARD8, KCTD12, TSPOAP1, ZFP36L2, BTN2A2, OR51E1, CASKIN2, LPCAT3, PWWP2B, EVPL, UBE4B, ZMYM5, FGFRL1, ZFHX4, WWC1, RNF126, DCAF5, CTRL, NEK10, MAD2L2, AGAP2, CEP164, TENT4A, DDX54, SALL1, SLC18B1, TMEM270, AKAP6, PCDHB5, FAM193A, SEC31A, RNPS1, AP3B2, RYR3, HMCN2, IQGAP2, WDR12, PALLD, FAF1, TMEM161A, EPHX2, CEBPB, STAT2, KCNMA1, HOXD4, KAT6A, KSR1, PCDHB13, USP31, RPAP2, BSN, ATOSA, ARHGEF40, SYNJ1, APBB1, RIPK4, SHANK1, SP4, SLC35G5, SNAPC4, PDZD7, CCNT1, GUCY2D, SH3KBP1, KIAA2012, SSC5D, PCDHB2, MAGEC1, DEDD2, CIRSR, ARFGAP2, ARSA, E2F4, ZNF865, KLF4, RTN2, SLA2, ATXN7L1, ELMOD3, EYA1, ZNF256, FYN, OLIG2, VCF1, BTN2A1, FGF5, AGER, FAT4, LRIG2, TRABD2B, MEAF6, BRWD3, SHLD1, HLX, TNIK, HDGFL2, PLEKHG6, EMX1, PACS2, MLLT3, SELENOV, SOX4, PHLDB1, NHS, ESRRB, LONRF2, PRR22, TRMT1L, OBSCN, PABIR1, NFE2L1, RANBP10, USHBP1, ZMAT3, SPRED3, ZBED11, ODF4, PCDHB9, RPH3AL, AFF1, BRD4, ZCCHC10, ICE1, FHDC1, BRWD1, SCHIP1, RNF111, BOD1L1, RHOBTB2, MC1R, NAV3, HIVEP3, OR6V1, TAF4B, DSPP, DCN, SIKE1, TBX20, CHD8, CWC25, PHLPP2, TRIOBP, BCL6B, FAM149A, PCDHAC1, CWC22, SBNO2, LRRK1, IGDCC4, KIAA1549, EVI5, ZSWIM8, TOGARAM2, APC, OOSP2, GLI1, HERC1, PCDHB6, POM121C, CAMTA2, CKAP4, PCDHB4, ZFYVE26, PDE4DIP, HEATR5B, MUC16, SESTD1, DLX3, KLHL22, PLEC, ARHGEF16, WIZ, NDUFS8, CCNT2, AFF3, PDLIM2, TNKS, PCDH8, TTC9B, KANK1, ITGA6, ZER1, ZBTB11, FAM117A, SMPD3, HEG1, POLE, CABP1, PPP1R12A, ST6GAL1, PIDD1, NISCH, ZC3H18, DGKD, SLC10A5, ADGRG4, MEPE, ADGRA2, ADGRB2, IRF9, TUT1, CELSR1, GDF15, AKIRIN2, CCNK, C1orf52, PCDHB16, ZFC3H1, RTF1, C8orf82, MLLT6, RPS17, POU2F1, DCHS1, ASXL3, B4GALT4, AUTS2, SRRM1, KDM5A, STK36, RAPH1, FCHO2, BCL3, ROBO4, PNISR, POMP, IPO7, MAPK7, MCTP1, FA2H, RAB33B, KIAA0753, STAG3, ZC2HC1C, GPX4, SEC16B, GON4L, KIF26B, SPATA32, KLHL1, NKTR, ATF7IP, ARHGAP33, UBR4, INO80, LRP10, PRPF40B, COIL, THUMPD3, LURAP1L, NAF1, MGA, GOLGA7B, WDCP, GSE1, SUOX, CNTNAP3, MDGA1, DENND2A, SUN1, ANKHD1, HCN4, DMRTA1, NBEA, IST1, TMEM40, DDX3X, BLTP1, JMJD6, KIAA1549L, ZFP36L1, DSCAML1, PROSER1, EAF1, FBXL6, TESK1, CARD10, WNK4, NLGN2, MNDA, CABIN1, PDE12, PRKAG3, ABCC2, S1PR4, RBBP6, MUC19, SNCAIP, TEX101, DOCK8, SH2D3A, MED1, CDKN2AIP, AK1, A2M, SLC41A1, MVB12A, SPDYA, AFF4, BRDT, TRAPPC14, RAB11FIP5, MYO9A, ZNF496, DDX28, HOXD13, ZNF443, ZDBF2, CHD1, OTX1, PLEKHG5, BNC1, ANKRD11, RTP5, ITPKB, NAP1L3, NOLC1, KCNE4, LZTS2, UBTF, ADGRF5, DICER1, FIZ1, BICRA, MPRIP, TRIM33, TRPC1, CEP68, LRRC24, DGLUCY, ARPP21, NEK11, BRPF1, CDHR5, SETD1B, AKR7A2, ATF5, CNTNAP3B, ZNF653, CNOT3, RHNO1, PRG4, SLC27A5, SYN2, MBD5, TMED7-TICAM2, SLCO2A1, MYLK, FBXL7, SMG7, ALMS1, TRIM24, MINDY4, KRTAP4-16, NR1D1, BSND, PRKD2, ZNF799, PHIP, BIRC6, AMH, GRM1, SHISA6, TSLIG2, KMT2A, GPATCH2, CDC42EP5, PDE7A, ING3, JCAD, SLAIN2, GALK2, MLLT1, NPAS1, TNRC18, NACAD, UBQLN2, ULK1, EHHADH, PRR19, RNASE11, GREB1, PCNT, MUC22, TTN, ASGR1, DLGAP4, UBAP2, RFWD3, PCDHB12, NPHS1, IPO11, HOXB2, APBB3, IFIH1, OVCH1, SSH3, EAF2, PPP4R2, AMMECR1, KCNH3, CTTNBP2NL, WNK1, MICALL2, SRRM4, UGT2B11, SLX4, KNTC1, NKX6-1, ZDHHC7, MED19, C9orf152, ARNT, PCDHB3, BRD3, AMBRA1, TMEM151B, TMEM115, USP24, NOL4, PTPN22, ARHGAP10, FBXO42, PPP1R3A, EPHB6, DPP3, FNIP2, STK31, ARAP1, RSRC1, CNOT1, SLC35G6, B3GALT4, IRAK1, CEP43, ZBTB4, RPP14, KDR, SYMPK, PCDHB8, PDE1C, PRKDC, PLEKHM1, FAM194C, LRRIQ4, BRD2, FAM133B, TBC1D1, DNAH3, NAV1, PNN, VNN1, PDE3B, RBM15B, IRS1, CXCL6, DENND4B, DIPK1B, PRICKLE3, AHNAK, RAI1, FAM227B, PPIG, ZNF581, TLE2, LONRF3, GHDC, IGFBP7, PRRT4, TP53BP1, ACTL9, TPR, SRCAP, MDN1, OR5D16, BRD1, SREBF2, WDR47, FAM133A, TIRAP, SCAF1, STARD13, IMPG2, PHLPP1, BRSK2, MEIOSIN, TONSL, PDPK1, GPBAR1, C19orf33, TSC22D1, EDC4, RNF182, TOPORS, TNNI3K, DIPK2B, COLGALT2, CLMN, PCDH7, UBE4A, CFAP97, CXCL5, TRIM71, HIPK2, SLC35G4, ARHGAP20, RAI14, NTRK1, TMEM116, BTBD18, HSPB7, ZNF318, RABL6, DONSON, FGFR4, SKIDA1, REXO1, LRRC40, NUP155, RNFT2, ZMYM3, SERTAD4, TUBGCP5, CELSR3, RIMBP2, MRTFA, DMRT1, CFAP92, GUF1, IER2, DBF4B, AHCTF1, HSF1, PZP, IRF7, SH3PXD2A, SETD1A, TTLL11, JAZF1, TSC1, GFER, SH2B2, ACD, SGCZ, TPBG, AQP5, COP1, SPTA1, CROCC, ARL6IP4, CHIT1, SYNRG, USP29, ALPK2, KLRB1, TLR9, SACK1A, RSPH9, SALL2, KMT2C, DACH1, IL10RA, KLC4, PABIR2, MUC6, SHROOM3, FAT3, PPP1R15B, SCGB3A1, BCLAF1, TCOF1, TGIF1, PRR13, RIMKLA, SEPHS2, SLC17A2, RNF141, FRMPD2, GTSE1, PCDHB11, SEC14L1, TAP1, TAS2R60, TPRN, MUC17, PKP4, CACNA1E, CUL4B, TBX18, MAPK8IP3, ERF, CHIC1, ANAPC1, ECI2, OR8D4, KIF21A, ATXN7, MAP3K21, FAM193B, NOTCH4, TMED7, ESRRA, TSHZ3, HEMK1, SBF1, KIAA0586, GIT2, KCTD19, CCDC136, AFF2, GSPT2, CGN, NOS3, HECTD4, FBXO10, MAGEA10, TEX2, CBX2, PPIF, PIK3R5, DOK7, RLIM, RAP1GAP, KDM3B, SAMD14, TCF7L1, C2CD3, ARHGAP22, CLASRP, FSBP, NCOA6, RAPGEF1, MBTPS2, PLTP, CDC25B, ATN1, GAS2L1, TEF, OLIG3, KIF26A, DYRK1B, ZFHX3, MAST2, RADIL, SUSD3, THY1, CMYA5, NSD1, NACA, SOX9, ATOSB, DDX10, CAMSAP3, PKHD1, DLX2, RUSC2, EVI5L, EGR1, KBTBD7, INTS1, UBA1, CREBBP, FPGT-TNNI3K, CHD9, FNDC1, METTL27, NRG2, VPS13D, CELSR2, CRTC2, KLB, ATF6B, FAM43A, PPRC1, POGZ, RFC4, CLIP4, ACIN1, IQCE, NR0B2, AKNA, SLC35E4, AJAP1, COL17A1, CELF1, CACNA1C, SOCS1, VGLL1, PLAGL2, PCDHB14, MTO1, SPEN, WWC2, KIF11, CIC, XPO1, PHACTR1, OXER1, FOXC1, PLPPR2, LAYN, ITPRID2, UNC5B, SON, RALGPS1, GAREM2, ZNF512, KBTBD6, ANKHD1-EIF4EBP3, RBM15, PCNX3, IQCJ-SCHIP1, ICAM5, ZC3H3, NBEAL2, PDZD2, CCDC85A, RNF135, RNF43, NOPCHAP1, SLAIN1, PRDM2, DCTN1, MYT1L, BAZ1A, SHE, POM121, PRAM1, TPCN1, BFSP2, POU6F2, LMTK3

Column: 41598_2017_5960_MOESM3_ESM.xlsx-Supplementary_Table_3-Unnamed_312
Caption: kinase substrates from PhosphoSitePlus6, we generated high, medium and low stringency consensus motifs for **3**  Supplementary Table 3
Genes (625): RFX4, IFT81, B4GALNT4, HSPA4L, CYP2R1, ERCC3, ZNF879, HDAC11, SDK1, LILRB1, PEX10, ARHGAP33, METTL13, TENM2, MYH7B, SLC19A2, FITM1, ADAMTSL4, TMC1, CENPC, KLC1, TTLL8, KLB, TEC, BICD1, SPTB, IFT88, TACC3, NF2, DSG2, ZNF737, ANGPTL5, EXTL2, ITGAV, LUM, DCTN1, CPE, CYP2F1, C1QTNF4, PDE8B, TMX3, SLC7A10, LMNTD1, LCN15, RRM1, RBMXL2, CTAGE8, BAZ1B, ICAM1, ATP6V1G3, EEF1G, RFWD3, LENG8, CDH23, GLT8D1, VPS13D, KLHL17, ALKBH8, DNAH7, GOLGB1, CENPT, DIO1, DCTN3, PRXL2A, MYO5B, IL12RB1, ZNF185, PCMTD1, EXD3, ZNF333, RGPD2, DDX60, IL10RA, EXOC6B, COL17A1, MKLN1, FAR1, AQR, SCN5A, CSMD2, NPHS1, NIF3L1, FAM217A, CACNA1I, HPDL, MFGE8, NAB2, PTPN11, CNTNAP2, ACOT8, NLRP8, TJP2, FLNB, ZNF460, USP31, ADRB2, CALML4, PRPF39, LRRK1, INPP4A, MICALL1, LTBP2, KLHL36, MYOM1, DMXL1, PNPLA8, RBM27, SRC, EIF3D, CFAP299, GRAMD4, LILRB3, FHIP1B, SYNCRIP, TRIML2, CTSA, SMG1, THRAP3, NICN1, PLCD4, ACTR10, TENM3, SMOX, ELL2, CLK4, MAP3K4, SERPINH1, HAVCR1, GAS7, FMNL2, MYCBPAP, F2R, SYNE1, NPHP1, SMYD4, RAB4A, TCEAL2, ACADM, ATP11B, HAUS4, CPNE5, NARS1, CDK13, TNK2, TTN, BRCA1, EDNRA, TNS4, MAP1A, CPSF1, SEC14L2, PLBD1, EDNRB, CLEC20A, ITGAE, TENM1, WIPI2, XKR5, MSH2, LILRB2, WHRN, SYNGR1, EPPK1, AJM1, AP3D1, PIK3CD, MAN1A1, COTL1, ANKAR, DMGDH, FOXN1, GARRE1, CTAGE9, JAK1, MST1R, CDC6, TGFB1, MAN1A2, DNAH1, URB2, BTK, TARBP1, URB1, CLASP1, FLNC, SGSM2, RGPD4, INSR, ZFHX2, DIAPH1, FCGBP, STAB2, SASH1, BACH1, GALR2, HMMR, TTC13, TRIM33, TBCK, KDM5D, RPS6KA6, ZNF620, OPHN1, CMYA5, PPFIA1, CUL4A, NRL, LRRC8D, MPRIP, GMNC, ZFP36L2, IQSEC2, AIDA, NPL, XKR4, FHIP2B, BBS9, CTAGE4, DNAH8, SCARB1, SLC7A6, HIGD1A, ZFR2, SORCS3, ATG9A, RIN3, RIBC1, KMT2E, TBC1D8, GLB1, NDUFAF6, TMF1, KIF1B, TANC1, TOM1L2, MAST4, RAB25, GPR183, FAM53B, KIF26B, ADRB3, CFB, NHSL2, FLT4, B4GALNT1, FAT4, YBX3, TIGD4, CRYL1, NUDCD1, RIMBP3, TMEM81, NEK4, FGF21, PTPN18, RPS6KA5, ADIPOQ, ATXN1L, XPOT, ATAD2, PPFIBP2, TRMT2B, TGFB2, ACSL5, KHDRBS3, BTN1A1, CCDC14, TBC1D9B, B3GALNT1, PPP1R36, RDM1, PDE4B, SAFB2, RELN, CBLL2, OGFOD1, GRIA1, SLC19A3, KIF1A, IVNS1ABP, EYS, SOS1, FYN, USP40, PRKCD, CLPX, ZNF429, EMSY, IGF1R, POFUT4, APPL1, DCAF15, KASH5, MMS22L, SAMD8, KLHL3, PRRC2C, CDK8, SMG5, ACKR5, ATP13A4, REXO1, UNK, ARAP2, CLCA1, OTUD7B, KLHL9, ITGB3, ZNF445, PRDM6, KLC4, ZNF891, NEBL, PLEKHA7, CPT1A, SEC24A, AFF4, ZNF598, SPMIP4, ZNF735, IMPG1, SPTAN1, CDK12, MYOM2, DSPP, IL5RA, ZNF317, RHOBTB1, MYH10, MUCL3, SHC3, USP28, AHDC1, ANKRD34B, ZNF518A, PCMT1, C1RL, WAS, ATR, EHBP1, LRRC70, BMP1, MILR1, PLCG1, TCAF2, OCLN, TRRAP, HRH1, PTGR1, KBTBD4, NASP, YES1, OR52B2, ARMH3, PEX5, ZC3H12C, ACAD11, FEM1B, FNIP1, KLHL4, HIP1R, FAM111B, PPFIA4, AHI1, FAM120C, RGPD1, OR52J3, GRIN3A, ZNF77, IL1R2, STARD3NL, PEX6, SOS2, PRKN, NEMP1, FGR, RXFP4, TMEM259, CCNT2, PPIP5K2, PCDH18, MDN1, ZFP28, FTMT, SPDL1, DROSHA, BMX, PDZRN3, USH2A, C3, PPP4C, PTK2B, DCBLD1, KDM5C, POLRMT, PPFIA3, STRIP2, KDM5A, SNX25, SEMA5A, SASH3, SPTBN2, WASL, TPP1, ROBO2, C8orf76, CUL9, CLK1, LONRF2, SPTBN1, KIF18B, LIME1, MGAT4C, PIGU, AP1AR, HSD17B4, SMCR8, MUL1, RIMBP3B, CAT, SLC12A3, UCK1, CCNB1, DDX60L, ABCD3, PARD3B, BAIAP3, PEAK1, CUX2, NETO2, ENTPD2, RBMXL3, KLHL13, CLCA2, OR4N4, GTF3C2, MYO19, PKDCC, ARHGAP32, SCARF2, SLC43A1, SETD2, PAK6, DUOXA1, CARD14, INTS3, TBC1D9, XPO7, BZW1, PPFIA2, SCFD2, CYP46A1, HSPA13, PTBP2, GALR3, NODAL, OR52E2, ERCC4, AXL, ANXA3, RIPOR2, CPM, GTPBP8, USPL1, TGFB3, ZHX1-C8orf76, MKRN1, WNT3A, DAPK1, CHGB, NAV3, PWWP2B, RYR2, CPAMD8, FGF2, TEP1, LACTB2, GAPT, NALF2, CFAP46, FAM219B, CD109, DNAAF2, SMC1A, TBC1D7, RFX6, IL40, XRN2, FLNA, SNX32, MEGF8, THSD7A, SAAL1, CIITA, AREL1, TOR1AIP1, EIF2AK3, NAB1, OSBP2, AACS, CPNE8, JPH2, PALLD, PTPN3, UPK1B, IPO13, PTK7, VWA8, ZNF493, ITK, MRPL49, ABCD4, SVEP1, TRAP1, ANGEL2, METTL4, DNAH3, PIGBOS1, NMT2, MSH6, PEF1, MADD, LY6G5B, UBR4, JAKMIP3, GABRD, UBASH3B, GSTCD, PDIA3, MAFB, ADAM29, CECR2, ARPP21, CRYBG3, MEFV, PPP4R1, CA14, HECA, DCUN1D1, CASK, SPEN, ZNF195, LYST, OPN5, CABLES2, INTS4, LRRC8E, GFRA2, ZSWIM3, ELP6, KCNA10, MCOLN1, GCKR, NQO1, DPEP1, ZNF618, TLR5, SIPA1L3, MYCBP2, TAS2R31, XYLB, PLEKHA5, YTHDC2, SH3PXD2B, IBSP, EPB41L4A, RIC8B, ASB15, HMCN1, IDH3A, USP25, NRK, OTUD6B, SNX6, TOP3A, MSTN, CCDC33, USP10, MVB12A, RPTOR, ZNF526, AGBL1, DHX33, TAF7L, ZNF621, USP34, CLASRP, LAMA1, BRCA2, SUSD4, SUFU, RIMBP3C, SCN10A, CUL4B, ANKLE2, TRAPPC9, OSBPL1A, RHPN1, CEP250, ZNF347, KRT75, ZNF157, ADCY3, SNX5, ALS2, IMPG2, NLRP12, NR5A2, LHX5, IFT172, DNAH11, OR52E4, MERTK, RMDN1, ZNF354C, OR52B6, MAF, HNRNPUL1, DDX23, EXD1, ACSL6, CBY3, PCGF6, BAIAP2, MID1

Column: 41598_2017_5960_MOESM3_ESM.xlsx-Supplementary_Table_3-Unnamed_314
Caption: kinase substrates from PhosphoSitePlus6, we generated high, medium and low stringency consensus motifs for **3**  Supplementary Table 3
Genes (474): PUM2, LURAP1L, SKOR1, CHAF1A, KRTAP4-16, ARHGAP33, RNPS1, NFATC3, KDM6A, ICE1, RP1L1, RIMS1, CXXC4, SNX30, SRRM2, NKX6-1, SECISBP2L, MPHOSPH9, S1PR5, HMGXB3, RBM15, NAF1, CIC, ARHGEF11, ACIN1, ZNF865, GLCCI1, AJAP1, SETD1A, CLEC5A, LTBP4, ZYX, MEF2A, CSRNP1, GTF2IRD1, SEC24B, HLTF, RAI1, SIPA1L1, AMIGO2, XIRP1, NHS, JMJD6, MICAL2, RPTOR, UBALD1, MFRP, NR4A1, HECTD4, ATXN7L1, RERE, HADH, PPP1R12A, COL22A1, NYAP2, ADNP, CACNG8, PNN, PROSER1, ASXL1, BLTP1, NAP1L3, SSTR1, CHD8, ARHGEF5, RALGDS, FOXC1, DOCK8, CSMD3, BORCS6, ZC3H3, SH2B3, PRPF40B, PRTG, ENG, SP1, NEK4, MYL10, HEG1, GREB1, TTC14, NBEA, ZNF454, UBE2E1, ZMAT1, ZNF512, ERF, CABP2, EPHB6, ROBO3, CDH7, ZNF318, ADGRF5, BCAS4, NUTM2G, LIMD1, CHD9, SREBF1, DISP2, KLF4, EP400, ATN1, GTSE1, CFAP97, MAGEE1, STON1, EEF1A1, PPRC1, UBXN7, CARMIL3, BRDT, BMAL1, FOSL2, SRPK3, IFFO2, ANKHD1, WWC3, GOLGA7B, MAP3K21, ZCCHC10, MOGS, ING3, BHLHE22, MCTP1, IL16, TIAM2, SGCZ, NRG3, FBXO41, C9orf85, NUP58, ZNF653, NFATC1, GRID1, TRIO, CCNJL, CAMTA2, NR1D1, NPAS1, USP36, NRG2, LPA, TNNI3K, TNRC6B, DACH1, ZNF583, FNIP2, PITPNC1, HERC1, PHRF1, SRCAP, SOCS1, MLLT3, VIRMA, PRR13, CLASRP, OXER1, PDE12, SH2B2, RBPJ, BRWD3, SOX4, NUFIP2, AFF3, HAL, OLIG1, BICRA, LRRC8D, CRKL, HOMEZ, ZFC3H1, MEX3B, NAV3, SENP3, UBAP2L, TAOK2, SP4, TGFBR3, BARHL1, FAM193B, NFATC2, TSHZ3, TAOK1, EAF1, BAHCC1, TNKS2, COL4A5, PRKAB1, BAZ2B, AXL, REXO1, COL9A2, ZFR, SPTBN1, EGR1, SERTAD4, NAV2, BRD3, PPFIA2, ELK4, BCL6B, KBTBD7, RCC1, NEXMIF, KLF17, EEF1A2, PPP1R37, BAIAP2L2, METTL22, SALL2, AGAP5, SHE, NFE2L1, USP24, SYN2, ZFP36L2, RTF1, ATAD2, MAST3, CHD6, ASIC3, COP1, BRPF1, C10orf105, C8orf48, APC, RGL2, CEP295, MICALL2, CAPRIN1, KLF12, ZNF827, CTTNBP2NL, POC5, CACTIN, PRICKLE3, PBX4, GYS1, MYRF, USP1, BARD1, SELENOO, KCNMA1, CGNL1, LMTK1, CCNT2, PCIF1, CILK1, PER3, ZNF609, KSR2, HSPB7, CEBPB, AGAP1, FPGT-TNNI3K, IGSF9, PHC3, GLI1, FAM133B, C2CD4A, GPR156, SOX6, IRF9, PAN3, ARID4B, SYNRG, E2F4, TBX3, MTMR2, SOX11, SGSM2, CRTC2, ZRANB2, SMG1, TAGAP, ARAP3, ARID1B, SREBF2, CACNA1A, DOP1B, KLHL1, RLIM, RASSF10, JKAMP, FAM227B, BRD2, BCLAF1, TMEM40, FOSL1, GATA6, FOXF2, COL7A1, ARMC5, CARD14, SPINDOC, RAPGEF6, C1orf56, ZNF598, TSPOAP1, INPP5E, PPARGC1B, PSG11, USP19, OTUB1, MCIDAS, MSL3, LAMA3, EXPH5, IFT140, MPRIP, TUT1, ZNF469, SOCS6, TNRC18, APOL3, MBTPS2, ONECUT2, CCDC88C, RPUSD2, WHAMM, NEK10, ASCC1, GOLGA8B, SALL1, MLXIP, JCAD, WWC1, ARHGAP45, SETD1B, LAMB4, CBX2, MAGEA10, SCNM1, SCAF1, SHTN1, AGAP4, MARVELD2, SH3BP1, MAVS, TENT4A, ULK1, NUP153, PLXNB1, TBX22, MON1A, POU6F2, ANKRD17, RASIP1, TP63, MUC3A, NUTM2F, WNK1, BOD1L1, TMEM245, TRIM71, FAM133A, TNIK, OXR1, GAS2, ANKRD11, PKD1L2, RAP1GAP2, SNX11, DUSP7, NCOA6, CUL4B, RICTOR, KCTD16, ANKHD1-EIF4EBP3, SPRED3, EMSY, HTT, TRAK2, CLEC16A, PRKD2, PRDM2, RNF10, LIMA1, AGAP6, POLQ, PHLPP2, NCAN, NPFF, MAGEC1, FGF5, ZBTB22, COL3A1, MTMR1, RAP1GAP, VPS35L, INTS12, EML3, SSR2, ATXN7, TNRC6A, MAP4K1, CEP350, OBSCN, IRS1, CCDC102A, RANBP10, OTX1, CASR, MUC16, EDC4, TRIM67, ZNF48, SEC14L1, ZEB1, ZNF703, MUC17, MAST4, PDZD7, C19orf33, PRG4, HOXD4, HDGFL2, ARID1A, KBTBD6, CNOT2, WDR88, SH3PXD2A, PARP8, FHDC1, APBA1, SIX3, UTY, WDR36, ZNF541, MLLT6, COL4A1, ZNF581, DDIT4, MED1, BCORL1, TMEM201, TNKS, SLC25A3, POU4F2, HLX, PNISR, LZTS2, ZBTB4, BTBD10, RNF126, PHLDB1, SNAPC4, GPBAR1, TAOK3, COL4A3, TANC1, COL27A1, SORCS2, ARL6IP4, FAM171A1, MAPKBP1, SUSD1, KDM6B, SMTN, MEIOSIN, DIP2A, TBX4, PABIR2, NOLC1, GGA1, PLCH2, C11orf87, CIRSR, KMT2A, KIAA1191, CDKN2AIP, C19orf44, MRGPRD, VCF1

Column: 41598_2017_5960_MOESM3_ESM.xlsx-Supplementary_Table_3-Unnamed_316
Caption: kinase substrates from PhosphoSitePlus6, we generated high, medium and low stringency consensus motifs for **3**  Supplementary Table 3
Genes (6): H3-7, H3C15, H3C1, H3-5, H3-4, H3-3A

Column: 41598_2017_5960_MOESM3_ESM.xlsx-Supplementary_Table_3-Unnamed_318
Caption: kinase substrates from PhosphoSitePlus6, we generated high, medium and low stringency consensus motifs for **3**  Supplementary Table 3
Genes (7): H3-7, H3-5, H3C1, RAD9A, H3-3A, H3-4, H3C15
